Source: Rummagene, which extracts columns of genes from supplementary tables. Genes are given as human symbols even where the study used another organism, and not in the table's order.

Genes (10): CCL18 CD80 EGR1 GAPDH IL10 JUN MRC1 NFKB1 RELA STAT3
Column: SCI2024-5514771.nxml-Table_1-Gene

Paper: PMC11623994
